Paper: PMC8486213 (part 9 of 18)
Gene lists read by software from the paper's tables and supplementary files (Rummagene). Names were converted to human gene symbols, whatever the organism studied; row order is not kept.

Column: CAS-112-4377-s001.xlsx-Supplementary_Table_8-Unnamed_61
Caption: Research [JFCR]. Clinical information of samples analyzed in this study is shown in Table **[Link]**  Supplementary Material  Click here for additional data file
Genes (262): ACTN1, ACTN2, ADH6, AKT1, ALDH3B1, ALG9, AMPH, APLNR, ARAF, ARHGAP17, ARHGEF17, ARSK, ASB17, ATF1, ATP5MC2, BAD, BCL2, BUB1, C3, CACNA1H, CACNG3, CACNG4, CAV1, CCNB1, CCND1, CCNH, CCNT2, CD3E, CD99, CDC23, CDK5R1, CDKN1B, CDKN2A, CEP76, CFH, CHMP4A, CHMP5, CLU, CNOT7, COX10, COX8A, CSF3, CX3CR1, CXCL1, CXCL11, DCC, DCTN3, DEFB108B, DHFR, DNAJB9, DNAJC6, DNM1L, DYNLL1, E2F2, E2F3, E2F5, ELOVL6, FASLG, FBXO4, FES, FGR, FLT3, G0S2, G6PC1, GABBR1, GALNTL5, GBE1, GINS2, GJA1, GMPPB, GNA14, GNAI2, GNAI3, GNB1, GNG2, GNG3, GNS, GOT2, GPX1, GRAP2, H2BC17, H3C1, H3C4, H4C14, H4C6, HADHB, HDAC3, HEBP1, HLA-DPA1, HLA-DQA1, HLA-E, HMGCS2, HMMR, HNRNPD, HSP90AB1, ICAM1, IFITM1, IFNA16, IFNA17, IKBKG, IPPK, ITPA, KCNB1, KCNH1, KCNJ15, KCNMB1, KIF5A, LPIN3, LTB4R2, MAP2K1, MAPK3, MAX, MBD2, MED21, MNAT1, MOS, MPL, MTMR4, MVP, MYH11, NAT1, NCAN, NDUFAB1, NDUFS4, NDUFV2, NEDD4, NFATC1, NFKBIZ, NLRP3, NOS1, NRAS, NRP1, NUP155, OASL, OGN, OR2AG1, OR4B1, OR52K2, OXA1L, P4HB, PCNA, PDC, PDGFB, PDK2, PDK3, PELI2, PHLDA1, PID1, PIK3CA, PIK3CB, PIK3R1, PIK3R2, PLA2G4D, PLA2G4E, PLCB3, PLCB4, PLCG1, PLCG2, PLG, PLK2, PLPP1, POLD4, POLR1B, POLR2B, POLR2E, PPARA, PPIA, PPP1CC, PPP2CA, PPP3CA, PRKACA, PRKACB, PRKAG1, PRKAR1A, PRKAR2A, PRKCA, PRKCD, PRKCE, PRKG1, PROS1, PSENEN, PSMA3, PSMB5, PSMB7, PSMC3, PSMC5, PSMD12, PSMD2, PSMD4, PSMD5, PSMD8, PSMD9, PSMF1, PTEN, PTGIS, PTPN1, PTPN2, PTTG2, PXMP4, RABGAP1, RETSAT, RIGI, RPL23A, RPL28, RPL31, RPL36A, RPL3L, RPL41, RPL7, RPS27A, RPS6KA2, RPS6KA3, SCRN1, SERPINA5, SGCA, SHC1, SHC2, SIAH1, SIKE1, SLC35B1, SLC36A2, SLC37A4, SLC5A6, SLC6A11, SLC6A6, SNAPC2, SNRPG, SNU13, SNW1, SPAG4, SRP19, SSRP1, STARD4, STAT5A, STX4, SULT4A1, SV2A, TAAR6, TAP1, TCF7L1, TESK1, TGFB1, TGFB3, TLR3, TMEM176B, TNF, TP53, TPM3, TRAF6, TRIO, TSC1, TYMS, UBA52, UBA7, UGDH, UGT2B7, VCAM1, VEGFD, WNT3, XPOT, YWHAG, ZNF320

Column: CAS-112-4377-s001.xlsx-Supplementary_Table_8-Unnamed_62
Caption: Research [JFCR]. Clinical information of samples analyzed in this study is shown in Table **[Link]**  Supplementary Material  Click here for additional data file
Genes (264): ABCC8, ACTN4, ADCY2, ADCY5, ADCY8, ADGRA2, ADRB1, AKT2, ALDH3B2, ANKZF1, AR, ARAP2, ART3, ASNS, AXIN1, BCL10, BCL2L1, BTK, BUB1B, C1QB, C3AR1, CACNA1G, CALM3, CALML3, CAMK2A, CARD11, CASP1, CASP10, CASP8, CCN1, CCNB1, CCND2, CCND3, CD200R1, CD3G, CD44, CD80, CDC16, CDK5R1, CDKN1A, CDKN2C, CDT1, CEP290, CHST11, CLDN10, CLDN5, COX7C, COX8A, CREB3L3, CRK, CTDP1, CTNNB1, CXCL2, CXCL6, CYB5R1, DCC, DDB1, DEFB110, DHPS, DHX15, DKC1, DUSP10, E2F2, E2F3, E2F8, EHHADH, EIF4E, ERN1, FADS1, FBXO3, FBXO5, FGFR1, FLNB, FOXP1, FSCN1, FURIN, G6PC1, GABRA1, GAPDHS, GGT1, GINS2, GJA5, GLS2, GMPPA, GNAI1, GNAI3, GNAQ, GNAS, GNB2, GNB3, GNG4, GPT, GUCY1A2, H2BC17, H2BC21, H3C13, H3C3, H3C4, H3C7, H4C12, HADH, HBD, HBEGF, HDAC8, HJV, HLA-DPB1, HLA-DQA2, HLA-DRB1, HNRNPD, HNRNPF, HRH2, HSPA8, IER5, IFNA1, IFNA17, IFNA21, IL15RA, IL17RD, IL1B, IL4R, IMPA2, ISG15, ITGA2, ITGA8, JAGN1, JAM2, KARS1, KAT2B, KCNC2, KCNJ16, KCNMA1, KIF5B, KIR2DS3, LAMA2, LCK, LILRB3, LSM4, MAP2K1, MAP2K2, MAP2K7, MAP3K7, MAP3K8, MBOAT1, MDH2, MED23, MIOS, MMP1, MYC, MYH10, MYH3, MYO1D, NCBP1, NDUFB1, NDUFC1, NDUFS5, NDUFV3, NGEF, NGF, NRXN1, OASL, OR52M1, OR5P2, OR6B3, OR7A10, P4HA2, PARP14, PDE1A, PDGFRA, PELI1, PEX10, PGM1, PHB2, PIK3CA, PIK3CB, PIK3R1, PIK3R2, PIK3R3, PIN1, PKMYT1, PLPP2, PNPLA4, POLR2C, POLR2F, POM121, PPARG, PPP2CB, PPT2, PREP, PRKACA, PRKACB, PRKACG, PRKAR1B, PRKCA, PRKCG, PRKCQ, PRKG2, PRKN, PSMA4, PSMB6, PSMB8, PSMC4, PSMC6, PSMD10, PSMD13, PSMD3, PSMD5, PSMD6, PSMD7, PSMD9, PSME2, PTGS1, RAD21, RHOT1, RPL12, RPL24, RPL29, RPL32, RPL36A, RPL4, RPL7A, RPS6KA3, S100A12, S1PR1, SCN1B, SEC31A, SLC22A5, SLC2A12, SLC41A1, SLC6A12, SLC7A10, SMAD6, SMARCA5, SNAPC3, SOCS1, SPRED2, SRPRA, STAT5B, STXBP3, SUMF1, SUPT4H1, TAB1, TLR4, TLR6, TRIB3, TRIO, TSC2, TUBB, TUSC3, UBA52, UCK2, UGP2, UGT2A1, UPP2, UQCRC1, USP18, VPS37C, WNT5A, YBX1, YES1, YWHAE, YWHAG, ZFYVE9, ZNF564, ZWILCH

Column: CAS-112-4377-s001.xlsx-Supplementary_Table_8-Unnamed_63
Caption: Research [JFCR]. Clinical information of samples analyzed in this study is shown in Table **[Link]**  Supplementary Material  Click here for additional data file
Genes (261): ABCD2, ABLIM3, ACACA, ACTN1, ACTN3, ADCY1, ADCY5, ADCY9, ADORA2B, ADRB2, AGTR1, ALB, ALDH1A3, ALG6, ARAP3, ARTN, ASB3, ATP5MC1, ATP6V1E1, AURKA, B2M, BIRC2, BMPR2, BRCA1, BRF2, BTRC, CA2, CACNG2, CALM3, CCNB2, CCNC, CCNE2, CCR2, CD247, CD86, CDC42, CDCA8, CEP41, CEP63, CERS2, CFD, CHAC1, CHST15, CITED2, CLDN8, CLN6, CLTC, COL16A1, COL5A3, COX7C, CREB3L3, CREB3L4, CTNNA1, CTPS2, CUL1, CXCL3, CYP1A1, CYP3A43, DAG1, DEFB112, DET1, DHCR7, DICER1, DNA2, DNASE2, DNM1, DPAGT1, E2F2, EDEM3, EDIL3, EGF, EPHX2, FER, FGF9, FHIT, FUS, GABRA2, GAPDHS, GCK, GGT7, GNAQ, GNAS, GNAT1, GNB2, GNB3, GNG12, GNG5, GPI, GSTZ1, H2BC11, H2BC12, H2BC21, H3C3, H3C6, H4C1, H4C11, HLA-DPA1, HLA-DQA1, HLA-DQB1, HNRNPH1, HSP90AA1, HSPA1B, HSPA8, HTR2A, HTR4, IFNA21, IFNA5, IFNB1, IGF2R, IL1R1, IL6, IQGAP2, IQSEC2, IRS1, ITGA4, KCNJ11, KCNK1, KLC1, KLHL20, LAMA2, LAPTM5, LIG1, LIMS3, LPAR1, LRP1, LTA4H, LYPLA2, MAGOH, MAP2K2, MAP2K6, MAP3K8, MAPK1, MAPK8, MAVS, MBOAT7, MCM8, MED1, MED17, MMP2, MXD1, MYF6, MYH2, NCOR1, NDUFA13, NDUFB2, NDUFS6, NFIB, NLK, NLRC5, NRAS, NUDT4, NUP133, NUP88, NUP93, OCLN, OR13C5, OR1Q1, OR52K2, OR5P3, PAK2, PDE1B, PDGFRB, PECR, PF4, PGR, PIK3CA, PIK3CB, PIK3CG, PIK3R1, PIK3R2, PIK3R3, PIK3R5, PLK1, PLPP3, POLQ, POLR2D, POLR2G, PPP2CA, PPP2R1A, PRKACB, PRKACG, PRKAR1A, PRKAR2A, PRR5-ARHGAP8, PSEN1, PSMA5, PSMB7, PSMB9, PSMC5, PSMD1, PSMD10, PSMD11, PSMD14, PSMD4, PSMD7, PSMD8, PSME1, PSMF1, PTGS2, PTPN6, RAET1G, RAF1, RAP1A, RBBP4, RCHY1, RHOA, RPL13, RPL26, RPL31, RPL34, RPL5, RPL8, RPLP0, RPS27A, RPS6KA6, RRAD, S100B, SCN2A, SEMA5A, SGCB, SHISA5, SIGIRR, SKA1, SLC11A1, SLC24A2, SLC2A7, SLC7A1, SNAPC4, SNCB, SOCS1, SOCS3, SSB, SSR1, SUPT5H, TEC, TF, TGFB2, TIAM2, TLR3, TMEM97, TNFAIP2, TNFSF9, TOLLIP, TRAF4, TRAF6, TRIM9, UBA52, UBC, UBE2D1, UGP2, UGT2B4, UMPS, UPF3B, UQCR11, VAMP7, VAV1, WBP11, WFS1, WNT6, YWHAE, ZNF433

Column: CAS-112-4377-s001.xlsx-Supplementary_Table_8-Unnamed_64
Caption: Research [JFCR]. Clinical information of samples analyzed in this study is shown in Table **[Link]**  Supplementary Material  Click here for additional data file
Genes (257): AATF, ADCY3, ADCY6, ADRB3, ALDH3B1, ALDOB, ANAPC5, ARCN1, ASIP, ASNS, ATP5PB, ATP6V0B, ATP6V1B2, BAIAP2, BCKDHB, BDKRB2, BRCA2, BTRC, BUB1B, C1QA, C3, CACNG2, CACNG3, CALD1, CALM1, CALR, CAMK2B, CAMKK1, CAT, CCL24, CCL25, CCNA2, CCNB1, CCNE1, CD37, CD38, CD44, CD8A, CDC25B, CDC42, CEP135, CEP70, CHPF2, CLDN2, COL1A2, COL2A1, CSF1R, CSF2, CTNNB1, CTSD, CYCS, CYP4A11, CYP4F11, DEFB113, DEPDC1B, DIABLO, DROSHA, DYNC1H1, EEF1A1, EIF4A3, EIF4H, ENO2, EREG, EZH2, F2, FBXO9, FEN1, FGD4, FGF8, GABRA3, GALR1, GCH1, GCKR, GDF6, GEM, GGT5, GJA1, GLS, GNAI2, GNAT2, GNB1, GNG3, GNG7, GP9, GRP, H3C1, H3C11, H3C6, H4C3, H4C4, HADHA, HLA-C, HLA-DPB1, HLA-DQA2, HLA-DRA, HLA-F, HLF, HMGCL, HNRNPH2, HNRNPU, HSP90B1, HSPA8, HTR6, IDH3G, IFITM2, IFNA17, IFNA4, IFNAR1, IFNK, IL2RA, IRAK3, JAM2, KCNK2, KCNS3, KIF11, KIR2DL4, LIG4, LPIN2, MAP2K1, MAPK3, MAPK9, MARCKS, MED18, MED26, MYBL2, MYH2, MYL3, MYOF, NCOR2, NDUFA5, NDUFB3, NDUFS8, NEURL1, NFX1, NIBAN1, NLRP3, NPHP1, NTRK1, NUP107, OBSCN, OR5P2, OR7D2, OR8I2, OR9G4, PCBP1, PCNA, PCOLCE, PDPK1, PEX12, PEX7, PIK3CA, PIK3CB, PIK3CD, PIK3R1, PIK3R2, PIK3R3, PLA2G2C, PLA2G3, PLBD1, PLCB4, PLXND1, PMF1, POLA1, POLE3, POLR2E, POLR2H, POLR2J2, PPARG, PPID, PPP1R17, PPP2CA, PPP2CB, PPP2R1B, PRKACB, PRKACG, PRKAR1A, PRKAR1B, PRKAR2B, PSAT1, PSEN2, PSMA4, PSMA6, PSMB10, PSMB8, PSMC6, PSMD11, PSMD12, PSMD2, PSMD5, PSMD6, PSMD8, PSMD9, PSME2, PSMF1, PTGES, PTPN1, RAB4A, RAET1E, RAP1B, RBBP7, RELA, RFC5, RHOA, RNF135, RNF7, ROCK2, RPL27, RPL32, RPL35A, RPL41, RPL6, RPL9, RPLP1, RPS6KA5, RPS6KB2, RPTOR, RUVBL1, S100A12, S1PR3, SAA1, SCAMP3, SCN2B, SLC13A1, SLC39A6, SLC5A8, SLC7A2, SOCS3, SORT1, SOS2, SPHK1, SSB, ST8SIA6, STC2, SULT1A3, TAF1, TGFB1, TGFB2, TNXB, TRAF6, TRIM5, TRPC7, TSC2, TUBA3C, UBA52, UBE2D1, UBE2E1, UBE2S, UGT1A9, UGT2B17, UGT2B7, UNC5D, UPP1, UQCRHL, VASP, WNT7A, XPO1, ZNF114

Column: CAS-112-4377-s001.xlsx-Supplementary_Table_8-Unnamed_65
Caption: Research [JFCR]. Clinical information of samples analyzed in this study is shown in Table **[Link]**  Supplementary Material  Click here for additional data file
Genes (256): ABR, ACSL4, ACSL5, ACTN2, ADCY2, ADCY7, AGPAT1, AGTR2, AIFM3, ALDH3B2, AMPD3, ANAPC7, AP2A1, AP2B1, ARAF, ARF1, ARHGAP15, ARHGEF12, ARSI, ASAH1, ATP5F1A, ATP5F1E, B3GNT6, BCL2, BEX3, BIRC2, BMPR1A, BUB1, C1R, C1S, CAB39L, CALM2, CAMK2D, CAMKK2, CANX, CASP10, CAT, CCNA1, CCNG1, CD55, CD72, CD79A, CD8B, CDA, CDC23, CDC27, CDH1, CDK1, CDK6, CEP164, CEP57, CLASP1, CLDN6, CLGN, CREB1, CRKL, CS, CSF3, CSGALNACT2, CTNNA3, CTNNBL1, CYP3A43, CYP7A1, DAG1, DEFB114, DHDH, DHX58, DNER, DUSP14, DYNC1I2, EDN1, ERCC2, F2R, FAH, FGF22, FGF23, FGF7, GABRA4, GADD45A, GCK, GLUL, GNAI2, GNAI3, GNAZ, GNB2, GNG10, GNG4, GOT2, GPX3, GRPR, H2AC11, H2BC11, H3C11, H3C4, H3C8, H4C6, H4C8, HADHB, HLA-B, HLA-DQA1, HLA-DRB1, HMGA2, HMGCR, HNRNPK, HS6ST3, HSD17B10, HSPB1, HTR7, IFNA2, IFNA21, IFNAR2, IL6, INSIG1, IRF1, ISG15, ITGA6, ITGB8, JUN, KCNK3, KIF22, KITLG, LAMA3, LEP, LPCAT1, LYN, MAGEE1, MAP2K1, MAPK1, MAPK10, MAPK12, MED27, MED9, MET, MIS12, MNAT1, MYH4, NCF1, NDUFA12, NDUFB4, NDUFV2, NECTIN4, NOD2, NTRK2, NUP58, OFD1, OLR1, OPLAH, OR10H5, OR2D3, OR56B4, OR5P3, ORC3, PCBP2, PDE1C, PDIA3, PDIA5, PDK3, PIK3CA, PIK3CB, PIK3CD, PIK3R2, PIK3R3, PLA2G2C, PLA2G3, PLEC, PLG, PLSCR1, POGLUT1, POLD1, POLR1D, POLR2F, POLR2I, PPA1, PPARD, PPP1R12A, PPP2CB, PPP2R1A, PPP2R5D, PPP3CB, PRKACA, PRKAR1A, PRKAR1B, PRKAR2A, PRKCA, PRKX, PSMA1, PSMA7, PSMB9, PSMC1, PSMD1, PSMD10, PSMD12, PSMD13, PSMD3, PSMD6, PSMD7, PSMD9, PSMF1, PTGIR, PTPN11, PTPN6, RAD21, RAD23A, RAN, RFC2, RPL10, RPL30, RPL34, RPL37, RPL7, RPLP2, RPS27A, RPS27L, RPS6KA1, RPS6KB1, S100A9, S100B, SAC3D1, SCN4A, SDHD, SELL, SGPL1, SHC1, SHC3, SHH, SLC14A1, SLC26A2, SLC30A8, SLC8A2, SOS2, SRD5A2, SRGAP2, SRSF3, ST8SIA2, STC2, SYCP1, TAF4, TBP, TGFB2, TGFBI, TIRAP, TLN1, TNNT2, TRIB3, UBA52, UBE2E1, UGT2B10, UGT2B15, UGT2B17, UQCR11, UROS, VAV1, WNT7B, WWC1, XDH, ZNF567

Column: CAS-112-4377-s001.xlsx-Supplementary_Table_8-Unnamed_66
Caption: Research [JFCR]. Clinical information of samples analyzed in this study is shown in Table **[Link]**  Supplementary Material  Click here for additional data file
Genes (249): ACSL1, ACTB, ACTN3, ADCY1, ADCY5, ANAPC2, ANXA1, AP2A2, AP4E1, ARHGEF12, ARHGEF16, ARSH, ASB11, ATP6V1B1, ATP6V1G1, ATP6V1G2, B4GALT1, BACE1, BCL2L1, BMPR1B, BRCA1, C1QC, CAB39L, CACNG3, CAD, CALM3, CALML3, CALML6, CAMK2G, CANX, CCN5, CCND3, CCNE1, CCT4, CD19, CD38, CDC16, CDC23, CDC25A, CDC40, CDC6, CDK6, CENPM, CENPQ, CERS5, CHUK, CIDEA, CKAP5, CLDN22, CLP1, COX5A, CPAP, CREB3L2, CRKL, CTSK, CTSZ, CXCL10, CYP2S1, CYP3A43, CYP4F12, CYP8B1, CYSLTR1, DEFB115, DYRK1A, EDN2, EEF1B2, EIF3A, ELMOD3, EMP2, ERRFI1, EXT2, F2RL2, FBLN1, FGD3, FGF6, FGFR2, FYN, GABRA5, GCKR, GJB7, GNAI1, GNAO1, GNB1, GNB3, GNG11, GNG4, GNG5, GNMT, GSTO2, GUCY1A2, H3C12, H3C3, H3C8, H4C12, H4C2, HAL, HERC3, HEXA, HLA-DOA, HLA-DQA2, HLA-DRB3, HLA-E, HMGCS1, HNRNPK, HNRNPL, HOXA11, HPRT1, HSP90B1, HTR3C, IAPP, IDH2, IFNA6, IFNB1, IFNLR1, IKBKG, IL6R, INHBB, IRF2, IRS4, KCNMB1, KIR2DS1, LAMA2, LAMB4, LAP3, LCP2, LMO7, MAP2K2, MAP2K4, MAPK1, MAPK3, MAPKAPK3, MAPRE1, MARCKS, MAST2, MED29, MED7, MIB1, MYH7, MYL2, MYL9, NABP1, NCK2, NCOR1, NDUFB5, NDUFV3, NT5M, OR2D2, OR4P4, OR8I2, OR8U1, OXER1, PALS1, PARD6G, PDCD1, PDE1A, PEX13, PGAM2, PIK3CB, PIK3CD, PIK3R1, PKMYT1, PLA2G2D, PLAUR, PLCG1, PLCG2, PLOD1, PNPLA3, POLD2, POLR2G, POLR2J, POM121, PPP1CA, PRELP, PRKACA, PRKACB, PRKAR1B, PRKAR2A, PRKAR2B, PRKCD, PRKCG, PSMA2, PSMB1, PSMB10, PSMC2, PSMD10, PSMD11, PSMD13, PSMD2, PSMD4, PSMD6, PSMD8, PSME1, PSMF1, PTGER2, PTPN6, RAB22A, RACGAP1, RAF1, RANBP1, RB1, RFC3, RHOJ, RNF138, RPL11, RPL27A, RPL35A, RPL37A, RPL39, RPL7A, RPS2, RPS6KA2, RPS6KB2, S100B, SAA1, SAR1B, SCN5A, SDHA, SDHB, SELP, SEMA3E, SEMA6C, SLC16A1, SLC8A1, SMS, SNRPB, SOCS1, SOS1, SSTR5, STMN1, SULT1A4, SULT1C4, TAF4B, TBK1, TERF1, TFAM, TGFB3, TGFBR2, TLR4, TUBGCP6, UBA52, UBE2U, UGT2B17, UQCRQ, WAS, WNT8B, YKT6, YWHAE, YWHAH, ZNF383

Column: CAS-112-4377-s001.xlsx-Supplementary_Table_8-Unnamed_67
Caption: Research [JFCR]. Clinical information of samples analyzed in this study is shown in Table **[Link]**  Supplementary Material  Click here for additional data file
Genes (249): ABCA9, ABCC5, ACAA1, ACLY, ACSL3, ACVRL1, ALG10, AP2B1, AP3B1, APH1B, ARAP3, ARHGAP31, ARHGEF11, ASAP3, ASB5, ATP5F1A, ATP5PB, AURKA, B3GAT1, BAD, BCL10, BIRC2, BLOC1S3, BRCA2, BRPF3, CALML3, CASP1, CCDC6, CCNB1, CCNB3, CCND1, CD34, CDC16, CDC42, CDK1, CFI, CHST12, CKS1B, CLDN5, CSF3R, CXCL12, CYP11A1, DCTN4, DEFB116, DLK2, DRD1, DUSP3, DUT, E2F1, EDN3, EEF1D, EIF3B, ELANE, ENO3, F3, FBLIM1, FGF5, FGFR4, FYN, GAB1, GABRA6, GALNS, GDA, GGCT, GNA14, GNAI2, GNAQ, GNAZ, GNB2, GNB4, GNG3, GNG7, GNGT1, GRB2, H2AC19, H3C10, H3C12, H3C6, H4C11, H4C5, HCRT, HDC, HEXB, HLA-DOB, HLA-DQB1, HLA-DRB5, HM13, HMGCS2, HNRNPU, HOXA13, HTR2C, IFNA7, IFNG, IKBKG, INSL3, IRF3, IRS2, ITGA2, ITGA6, ITGAE, JUP, KALRN, KCNN1, KIR2DL2, LAMP3, LDHA, LEFTY2, LPCAT2, LSM1, MAP2K1, MAPK3, MAPK9, MAPKAPK3, MC1R, MED20, MTOR, MYC, MYH6, MYL3, MYO5A, MYOG, NCBP1, NCK1, NCOR2, NDUFB6, NELFCD, NINL, NME4, NOD2, NUP153, NUP37, NUP43, OR2C1, OR2D3, OR4C16, OR52W1, ORM1, OSBPL1A, OVOL2, PAK5, PARD6A, PARD6B, PCF11, PDE1B, PEX12, PIK3CD, PIK3R1, PLCG1, PLCG2, PLD1, PLK2, PLOD2, POLA1, POLE, POLR2H, POLR2K, PPP1R15A, PPP2R1A, PPP3CA, PPP3R1, PRKACA, PRKACB, PRKACG, PRKAG3, PRKAR2A, PRKAR2B, PRKCA, PRKCE, PRKCG, PRKCH, PRKX, PSMA3, PSMB2, PSMC1, PSMC3, PSMD11, PSMD12, PSMD3, PSMD5, PSMD6, PSMD9, PSME1, PSME2, PTTG2, RANBP2, RAP1GAP, RFC4, RHEB, RIPK1, RPL11, RPL12, RPL28, RPL37, RPL38, RPL8, RPS3, RPS6KA3, SCD5, SCN7A, SDC3, SDHB, SDHC, SEC61A1, SEMA3B, SEMA6B, SGCB, SHC1, SHC2, SLC17A5, SLC18A1, SLC25A11, SLC25A13, SLC26A3, SLC44A4, SLC8A3, SNRPD3, SOCS2, SPDYA, SPP1, SRGAP2, SSNA1, SSTR4, STING1, STT3A, SULT1B1, SUV39H1, TAB1, TAF5, TBXAS1, TERF2, TFDP1, TGFB1, TGFBR1, TMCC2, TNRC6C, TRA2A, TRIB3, UBE2J1, UBE2Z, UCK1, UGT1A9, UGT2B10, VAPB, VAV1, WDR37, WNT10B, ZMIZ1, ZNF100, ZNF639

Column: CAS-112-4377-s001.xlsx-Supplementary_Table_8-Unnamed_68
Caption: Research [JFCR]. Clinical information of samples analyzed in this study is shown in Table **[Link]**  Supplementary Material  Click here for additional data file
Genes (249): ACACB, ACOX1, ACP1, ACSL4, ACSL5, ACTN1, ACTN2, ACVR2B, ADCYAP1R1, ALG2, ANAPC11, ANAPC4, AP4M1, APBB1, APC, APOBEC1, ARHGEF1, ASAP2, ASB6, ATF3, ATF4, ATP5F1B, ATP6V1C1, ATP6V1G3, AURKB, BHLHE40, BLVRA, BUB3, CASP2, CASP9, CD36, CD40, CDC6, CDK1, CDK2, CDKN3, CENPF, CENPO, CLCN2, CLDN1, CRYZ, CYLD, CYP11B1, DCC, DEFB119, DLG5, DNAH2, DRD2, DYNC2LI1, DYNLL1, E2F2, ECM1, EDNRA, EEF1G, EHHADH, EIF2S2, EIF3C, F5, FADD, FARP2, FBP1, FBXO17, FGF18, FGF3, FGFR3, GABRB1, GALNT18, GBP4, GCLC, GNAI1, GNAI3, GNB3, GNG10, GNG4, GNGT2, GPC3, GSTO2, H3C10, H3C11, H3C2, H3C7, H4C13, H4C3, HCCS, HCRTR1, HDAC9, HGD, HGF, HLA-A, HLA-F, HMGCR, HMMR, HOXA9, HSP90B1, HTR2B, ICAM1, IFNA1, IFNA8, IFNGR1, IFNW1, IL17RD, IL1B, IL4, IRF7, ITGA1, ITGA2, ITGB8, ITPK1, KCNN2, KIR2DL3, KPNA2, M6PR, MAP2K2, MAP2K4, MAP3K7, MAPK10, MAPK11, MAPK3, MAPK7, MET, MITF, MLST8, MUC1, MYC, MYH4, MYH9, NAT1, NCOA4, NDUFB7, NFATC2, NMT1, NPSR1, NRXN2, NT5C1A, OR1F1, OR2D2, OR4C11, OR56A4, PAK3, PAX6, PCF11, PDE1B, PDE3A, PDPK1, PIK3CG, PIK3R2, PIM1, PINK1, PIP5K1C, PLA2G12A, PLA2G2C, PLA2G2D, PLA2G2E, PLAT, PLCZ1, PLN, PNRC1, POLE2, POLH, POLR2I, POLR2L, POLR3H, PPIB, PPP2R1B, PPP3CB, PRIM1, PRIM2, PRKAB2, PRKACG, PRKAR2B, PRKCA, PRKCB, PRKCD, PRKCG, PSMA4, PSMB3, PSMC2, PSMC4, PSMD10, PSMD12, PSMD13, PSMD4, PSMD7, PSME2, PTDSS2, PTEN, RAB6A, RANGAP1, RAPGEF1, RASGRF1, RETSAT, RFC5, RIPK1, RIPK2, RORA, RPA1, RPL10A, RPL13, RPL29, RPL37A, RPL39, RPL8, RPL9, RPS27A, RPS3A, RPS6, SCN8A, SDAD1, SDHC, SERPING1, SF3B6, SFN, SGK1, SHC1, SHC2, SIRPG, SLC18A2, SLC25A12, SLC26A2, SLC39A1, SLC8A2, SLC9A1, SNRNP200, SNRPE, SOD2, SPI1, SRC, SRGAP1, STAB2, TAF6, THBS1, TLR9, TNNT2, TNPO1, TOP3A, TPD52, UBA52, UBA7, UGT2B7, VAPA, WFS1, WNT11, WNT16, WNT3A, YES1, ZBP1, ZMIZ1, ZNF540, ZNF595

Column: CAS-112-4377-s001.xlsx-Supplementary_Table_8-Unnamed_69
Caption: Research [JFCR]. Clinical information of samples analyzed in this study is shown in Table **[Link]**  Supplementary Material  Click here for additional data file
Genes (249): ABCA2, ABR, ACADL, ACSL3, ACSS1, ACVR2A, ADCY4, AEBP1, AGO2, AGPAT2, APOC1, ARHGAP20, ARHGEF2, ARRB1, ASB7, ATF4, ATP5F1C, ATP5PF, ATP6V0C, ATP6V1H, ATR, AZI2, B3GNT8, B4GALT4, BSG, CALM3, CAMK4, CASP3, CAT, CCNA2, CCND1, CCNG2, CD2, CD40LG, CDA, CDC42, CDK4, CENPU, CISH, CLDN12, CLU, CNOT2, COX7B, CPSF3, CSF3R, CSGALNACT1, CTSA, CYP11B2, DCX, DEFB121, DRD3, DVL3, E2F1, E2F3, EDNRB, EEF2, EGR2, EIF3D, EIF4A2, ERCC6L, ESPL1, ESRRA, F7, FBP2, FGF17, FGF4, FGFR1, FOS, GABRB2, GAL3ST1, GAPDH, GATA1, GBP4, GCLM, GLB1, GNAL, GNG10, GNG11, GNG3, GNG5, GNRH1, GRB10, GRIA1, GYPC, H2AC19, H3C2, H3C8, H4C1, H4C14, H4C8, HADHB, HCRTR2, HDAC1, HDAC4, HLA-G, HMOX1, HOXC11, HPD, HSPA1L, ICAM1, IFNA10, IFNGR2, IKBKG, IL4, ILK, INSIG1, ITGA1, ITGA6, ITPK1, KCNN3, KEAP1, KIF20B, KIF4A, KLRC4, KRAS, LAMA2, LHB, LONP2, MAP2K2, MAP2K6, MAP3K7, MAPK1, MAPK11, MAPK8, MAPKAPK2, MASP2, MERTK, MLXIPL, MSH2, MYH8, MYL2, NCOA7, NCOR1, NDUFB8, NPM1, NUP43, OR1D2, OR4S2, OR52W1, OR56A1, P3H2, PAPSS2, PARVA, PDE2A, PDK3, PEX14, PI4KB, PIAS4, PIK3CA, PIK3CG, PIK3R1, PIK3R3, PIK3R4, PLA2G12A, PLA2G2D, PLA2G4F, PLAT, PLCG1, PLCG2, PMP22, POLR2J, PPM1A, PPP2CA, PPP2R5A, PRKAB1, PRKACB, PRKAR1A, PRKCA, PRKCD, PRKCE, PRKCG, PSAPL1, PSMA5, PSMB4, PSMC3, PSMC5, PSMD11, PSMD13, PSMD5, PSMD8, PSME1, PSME4, PTPN1, PTTG1, RAB11B, RAB40C, RAC2, RBP4, RDH16, RELA, RHOA, RIPK2, RPA1, RPA2, RPL10, RPL15, RPL31, RPL38, RPL41, RPL9, RPS27A, RPS4X, RPS6KB1, RXRA, S100A12, SDCBP, SDHD, SEMA3D, SHC1, SLC22A1, SLC25A6, SLC35B2, SLC3A2, SLC6A14, SLC8A1, SLC9A2, SLCO4A1, SNRPF, SOX3, TAF9, TAP1, TAX1BP1, TGFB3, TIMP1, TLR2, TMEM164, TNF, TNFRSF21, TP53, TRAF6, TRIB3, TSC2, TSHR, TUBB8, UBE2D1, UBE2D4, UBE2K, UBTF, UCKL1, UGT2B10, UGT2B4, VHL, VPS28, WARS1, WNT2B, XBP1, YWHAB, ZNF92, ZNRF4

Column: CAS-112-4377-s001.xlsx-Supplementary_Table_8-Unnamed_70
Caption: Research [JFCR]. Clinical information of samples analyzed in this study is shown in Table **[Link]**  Supplementary Material  Click here for additional data file
Genes (240): ABCA2, ABL1, ACADSB, ACSL4, ACVR1, AGFG1, AGXT, AMY1A, ANAPC10, APOA1, ARL3, ARPC2, ASB1, ASB8, ATF3, ATG12, ATP5PD, ATXN2, B4GALT3, BAD, BCL2, BCR, CACNG5, CALM3, CAMK2A, CCNA1, CCND3, CD81, CDC42, CDK4, CDKN3, CDON, CHAF1A, CHPT1, CHST7, CLASP1, CLDN10, CLDN16, CNOT3, COX7A1, CRIP2, CSF2RA, CXCR3, CXCR4, CYCS, CYP17A1, CYP4F2, DEFB123, DHCR24, DHFR, DLG1, DRD5, DVL2, E2F4, EIF1AX, EIF3F, EIF4E, EIF4E3, ENPP7, EPHB4, ERCC5, F2, F8, FANCL, FDPS, FGF1, FGF14, FKBP6, FOS, FSTL3, GABRB3, GBF1, GBP5, GCKR, GMPS, GNAI2, GNB1, GNG12, GNG4, GNG7, GNG8, GNGT1, GNRH2, GRIA2, GRIK1, GSK3A, GYG2, H3C12, H4C1, H4C2, H4C4, HBEGF, HIBCH, HLA-A, HOXC13, HPGD, HSPA1B, IDUA, IFNA13, IL15, IL7, INMT, ITGA2, ITGB1BP2, JAK2, KCNN4, LAYN, LGMN, LHCGR, LY96, LZTR1, MAGOH, MAML1, MAP3K7, MAPK1, MAPK11, MAPK3, MAPKAP1, MAT2B, MLST8, MT3, MUC21, MYH11, MYO6, NCOR2, NDUFA13, NDUFB9, NFATC1, NFYA, NLRX1, NUP43, NUP54, NUP85, NUP88, OBSCN, OR10A4, OR10P1, OR4C6, OR56A4, PAPSS1, PARD3, PCSK1, PDE1C, PELI2, PGF, PIK3CB, PIK3R1, PIK3R5, PLA2G12A, PLA2G2A, PLA2G2D, PLA2G6, PLCG1, PLD1, POLR2J3, POLR2K, POLR3K, PPP2CB, PPP2R5B, PPP3CA, PREX1, PRKAA2, PRKACG, PRKAR1B, PRKCD, PRKCE, PRKCI, PRKCQ, PRSS1, PSMA6, PSMB5, PSMC4, PSMC6, PSMD12, PSMD7, PSMD9, PSME1, PSME2, PSMF1, PTPN6, RAB11FIP5, RAF1, RAPGEF1, RBM38, RFNG, RHOA, RIPK1, RPA2, RPA3, RPL11, RPL13A, RPL17, RPL32, RPL36A, RPL39, RPS4Y1, RPS6KA5, RXFP4, S100B, SH3BP2, SH3GL2, SKP1, SLC22A3, SLC8A3, SLC9A3, SLCO3A1, SMARCD3, SNRPD3, SNRPG, SOCS3, SOD2, SORBS1, SP1, SPDL1, SPTLC2, STAT2, STRADA, STRADB, SYK, TAF10, TAP2, TFDP1, TGFB2, THBD, TLN1, TMEM140, TNFAIP6, TNFRSF21, TRAPPC9, TSG101, TUBA8, UBA1, UBE2E1, UGT2B17, UGT2B7, WASF2, WNT9A, ZBTB17, ZNF143, ZNF596

Column: CAS-112-4377-s001.xlsx-Supplementary_Table_8-Unnamed_71
Caption: Research [JFCR]. Clinical information of samples analyzed in this study is shown in Table **[Link]**  Supplementary Material  Click here for additional data file
Genes (236): ABCA8, ADCY3, ADSS1, AGT, ALB, AMY1B, ANKH, APOA2, ARHGAP22, ARHGEF6, ARSI, ASB4, ASB9, ATAD2, ATP5F1D, B4GALT2, BID, BMP4, BTK, CACNG4, CALML6, CALR, CAMK2B, CASK, CASP7, CASP9, CCNB1, CD37, CD74, CDA, CDC26, CDC42, CDH1, CDH13, CDK1, CHKB, CISH, CLDN23, CLDN8, CNOT4, COX6B2, COX7A2, CPSF2, CSF3R, CTSS, CUL1, CXCR4, CYBA, CYP19A1, CYP7B1, DEFB124, DHCR7, DLG3, DSN1, E2F5, EIF2S1, EIF3G, EPHB6, F2R, F9, FCGR2C, FGF17, FGF2, FLT4, FYN, GABRG2, GAPDHS, GNB2, GNG10, GNG11, GNG12, GNG5, GNGT2, GNRHR, GPC4, GRB2, GRIA3, GSS, GSTO1, H2BC12, H3C10, H4C4, H4C5, H4C6, HDAC1, HDAC2, HLA-B, HOXD11, HPSE2, HRAS, IARS1, IDO1, IDS, IFNA14, IL7R, IL9, INPP5E, INPP5F, INS, IRAK4, IRF1, IRF7, ISG20, ITGA1, ITGB3BP, ITGB8, KCNQ1, KIF15, KIF2A, KL, KLK10, KLK8, KRT18, LAMC3, LGALS3, LINGO1, LMAN1, LYN, MAP2K1, MAP2K2, MAPK13, MAPK8, MAPK9, MAPKAPK2, MC1R, MED13L, MEF2C, MEN1, MNAT1, MTERF1, MYH10, MYL3, NDUFB10, NFATC2, NFIL3, NFYB, NFYC, NOLC1, NT5C1B, NT5E, OCRL, OR10AD1, OR56A1, OR5B3, OR5D14, PAK2, PDGFA, PDHA1, PELI1, PFN1, PIK3CA, PIK3CG, PIK3R1, PIK3R2, PIK3R3, PLA2G10, PLCG2, PLG, POLD4, POLR1A, POLR2L, PPP1CC, PPP1R2, PPP2R1A, PPP2R5C, PRDX1, PRDX2, PRKAA1, PRKAG2, PRKAR2A, PRKCE, PRKCG, PRSS2, PSMA7, PSMB6, PSMC5, PSMD1, PSMD10, PSMD13, PSMD6, PSMD8, PSME1, QRFP, RAC1, RAP1A, RASA1, RBM22, RBSN, RBX1, RIPK2, RPA3, RPL12, RPL18, RPL34, RPL41, RPL7A, RPLP0, RPS27A, RPS5, SAA1, SDHA, SERPING1, SLA, SLC12A3, SLC22A2, SLC29A1, SLC2A4, SLC2A6, SLC9A5, SLCO1B3, SNAP91, SOS1, SREBF1, SSRP1, STIM1, SUCLG1, TAF11, TDP1, TGS1, THBS1, TPM2, TRAF6, TSHB, UBA52, UBE2I, UBE2L6, UBE2NL, UGDH, UGT2B15, UGT2B4, UQCRHL, USP11, WNT16, WNT9B, ZBTB17, ZNF169

Column: CAS-112-4377-s001.xlsx-Supplementary_Table_8-Unnamed_72
Caption: Research [JFCR]. Clinical information of samples analyzed in this study is shown in Table **[Link]**  Supplementary Material  Click here for additional data file
Genes (229): ACADM, ACER2, ACTN2, ADA, AGTR1, AKT1S1, ALCAM, AMY1C, ANAPC11, APP, ARSA, ASB2, ATG5, ATP5F1A, ATP5F1E, ATP6V0C, BGN, CACNA1D, CALM3, CAMK2D, CAV2, CCAR1, CCNH, CD14, CD2, CD47, CDC14A, CDC20, CDH1, CDK1, CENPE, CENPK, CENPT, CHST2, CLCF1, CLDN6, CLDN8, CNN2, COX4I2, COX6C, CYP21A2, DAAM1, DDC, DDIT3, DDX10, DEFB125, DNM1, DPM1, DYNLL2, E2F5, ECD, EGFR, EIF2B1, EIF3H, ELOVL5, ESAM, F10, F2RL1, FADS1, FGF16, FGF19, FLT3LG, FZD5, GABRG3, GDA, GDNF, GMPR, GNAI3, GNB3, GNB4, GNG11, GNG13, GNG7, GNGT1, GNPAT, GNRH1, GPR4, GRIA4, GRIK2, GSPT1, GSTA1, GSTZ1, H2BC11, H3C2, H4C12, H4C13, H4C6, H4C9, HDAC2, HLA-C, HLA-DRB1, HNRNPM, HOXD13, HSP90AA1, HSPA2, ICAM1, IFNA16, IL18, IL7R, IMMT, INHA, INHBA, IRF1, IRF2, KCNQ2, KIF3C, LUM, LYN, MADCAM1, MAP2K1, MAP2K2, MAPK1, MAPK10, MAPK11, MC2R, MED24, MMP25, MTHFD1, MTOR, MYH10, NDUFA8, NDUFC1, NF2, NFATC1, NOD2, NOS1, NOTCH2, OR10A7, OR10P1, OR5L1, OR7D2, ORC6, PAPPA, PARN, PDGFB, PDGFRA, PECR, PFKM, PIAS4, PIK3CB, PIK3CG, PIK3R2, PISD, PLA2G12A, POLR2A, POLR3B, PPP1CC, PPP2R5D, PRKAA1, PRKAA2, PRKACA, PRKAR2B, PRKCD, PRKCG, PRKDC, PRSS36, PSMB1, PSMB7, PSMC6, PSMD11, PSMD2, PSMD6, PSMD9, PSME1, PSME2, PSMG1, PTGER4, PTPN5, PTPN6, PTPRC, RAC1, RACK1, RAP1B, RB1, RHOB, RIPK2, RNF123, RNF125, ROCK2, RPA1, RPL13, RPL18A, RPL35A, RPL36A, RPLP1, RPS26, RPS6, RPS6KA5, RPS6KB2, SEC13, SEL1L, SEMA3B, SEMA4D, SERPINC1, SHC1, SLC12A1, SLC22A4, SLC39A5, SLC44A5, SMC1A, SPON1, SPTA1, SREBF2, STAT5A, SUPT4H1, SV2B, SYVN1, TAF12, TAF1C, TCF7L1, TGFB2, THEM4, TLN1, TLR1, TMSB4X, TNNT2, TP53, TRPC3, TUBA4A, TUBB, UBA52, UBE2N, UGT2B17, VPS28, VPS36, YBX2, ZFP36L1, ZNF431, ZWILCH

Column: CAS-112-4377-s001.xlsx-Supplementary_Table_8-Unnamed_73
Caption: Research [JFCR]. Clinical information of samples analyzed in this study is shown in Table **[Link]**  Supplementary Material  Click here for additional data file
Genes (228): ACADS, ACSL1, ACTN4, ADCY2, ADH7, AGAP1, AGTR2, AIRE, AMY2A, ANXA1, ARHGEF11, ARSB, ARSH, ATP1A1, ATP5PB, B9D2, BAD, BMP1, BMP2, BUB3, CALCA, CALR, CAMK2D, CAMK2G, CCND2, CD3D, CDA, CDC20, CDC23, CDC27, CDCA8, CDK1, CHD8, CHFR, CKM, CLDN2, CNN3, COX17, COX7A2L, COXFA4L2, CX3CL1, CXCL8, CYP24A1, CYTH2, DAB2, DEFB118, DEFB128, DGAT2, DIO1, DLD, DNM2, DNTT, DPM2, DSP, DUSP5, E2F3, E2F4, EIF2S3, EIF3I, ENTPD4, ENTPD8, ESPL1, EXOSC3, F11, F2RL2, FABP5, FAS, FGD4, FGF10, FGF21, GABBR1, GABRR1, GALC, GEMIN4, GFRA1, GNB4, GNE, GNG10, GNG3, GNGT1, GNRH2, GOT2, GRIK1, GRIK3, GSTA2, H2AC14, H3-4, H4C1, H4C11, H4C12, H4C14, HDAC3, HIF1A, HLA-DRA, HLA-DRB1, HLA-F, HSP90AB1, HSPA1A, IDH3B, IL12RB1, IL17B, IL4, INHBA, IRF3, IRF8, ISG15, ITGA7, KCNQ3, KHSRP, KIF5A, KIR2DS5, KIT, KRT18, LMNA, MACROH2A2, MAP2K1, MAP2K4, MAP2K7, MAPK1, MAPK13, MAPK3, MAPK9, MAPKAPK2, MAPKAPK3, MC3R, MED12, MINPP1, MKNK1, MLST8, MYL2, NCBP1, NCOR2, NDUFC2, NECTIN2, NELFCD, NFYA, NR4A1, OR10AD1, OR56B4, OR5D18, ORC3, PAG1, PARN, PFKFB1, PFN1, PIK3CG, PIK3R1, PIK3R3, PKMYT1, PLA2G12A, PLA2G4A, PLCG1, PLD2, POLR2B, PPP1CB, PPP2R5E, PRF1, PRKAB1, PRKACB, PRKCA, PSMA3, PSMB2, PSMB8, PSMD1, PSMD10, PSMD12, PSMD3, PSME2, PTBP1, PTEN, RAC2, RAF1, RAPGEFL1, RET, RFC2, RPL15, RPL19, RPL37, RPLP0, RPLP2, RPS27, RPS7, SAR1B, SDC1, SDC2, SEMA4B, SGK2, SH3GL2, SKA1, SLC12A2, SLC16A1, SLC22A5, SLC24A5, SLC25A5, SLC36A1, SMC3, SOS1, SPTAN1, SRF, ST3GAL3, STAT5B, STMN1, STS, SULT2A1, SUPT5H, SYNJ2, TAF13, TAOK2, TARBP2, TCF7L1, TGFB1, TLR2, TMEM45A, TNC, TRAF5, TRIM14, TRPC6, TTN, TUBA4A, UBE2F, UBE2J1, UBE2R2, UCHL5, UGT2B15, VAV3, VCAM1, XAB2, XCR1

Column: CAS-112-4377-s001.xlsx-Supplementary_Table_8-Unnamed_74
Caption: Research [JFCR]. Clinical information of samples analyzed in this study is shown in Table **[Link]**  Supplementary Material  Click here for additional data file
Genes (219): ABCA3, ACADVL, ACTB, ACTG1, ACVR1C, ADCY1, ADCY4, AMIGO2, ANAPC10, AP2M1, APLNR, ARHGEF17, ASB15, ATP5F1B, ATP5MC1, ATP6V1H, B4GALT2, BCAN, BNIP3, BTC, CALCB, CALM1, CAMK2G, CCNB2, CD36, CD3E, CD82, CDC16, CDC27, CDH1, CGN, CLDN1, COL11A1, COX5A, CPB1, CSF2, CXCL12, CXCR1, CYP27A1, DEFB130A, DES, DET1, DFFA, DHRS1, DNM3, DOCK1, E2F2, E2F5, EIF3J, EMP3, EXOSC1, EXOSC3, F12, FANCM, FBXO4, FCGR1A, FEN1, FGF11, FOXO1, FRAT1, FUCA1, FYN, FZD3, GABRR2, GADD45B, GFRA2, GNG11, GNG4, GNGT2, GNPTG, GNRHR, GNS, GRAP2, GRIA4, GRIK2, GSTA3, GZMB, H2AC6, H2BC12, H4C11, H4C3, H4C4, H4C6, H4C9, HLA-DRA, HLA-G, HRAS, IFI27, IGFBP7, IKBKB, IKBKE, IKBKG, IL12B, IL12RB1, IL1R2, INHBB, INPPL1, IRF4, ITIH1, ITPA, JAK2, KCNS1, KIF5B, KLC2, LDHD, MAP2K1, MAP2K2, MAP2K3, MAPK1, MAPK10, MARCKSL1, MBTPS1, MC4R, MCFD2, MCM10, MDH1, MED22, MID1, MRAP, NCSTN, NDEL1, NDUFS1, NFX1, NFYB, NTM, OCRL, OPA1, OPN5, OR10A7, OR13F1, OR5AS1, PABPC4, PAK1, PAK2, PALB2, PARD3, PCYT1B, PDLIM3, PEX11A, PIK3R1, PIK3R2, PKLR, PLEK2, POLA2, POLE2, POLH, POLR2C, PPP2CA, PRKAB2, PRKACG, PRKCD, PRKCG, PRKCQ, PROCR, PSMB3, PSMB9, PSMD11, PSMD13, PSMD2, PSMD4, PTEN, RAC1, RAC3, RAD1, REC8, RELA, RFC3, RPL17, RPL21, RPL37A, RPLP1, RPN1, RPS25, RPS8, RPSA, RXFP2, RXRA, S100A11, SDC4, SERPINB2, SHC3, SKP1, SLC12A4, SLC13A5, SLC16A1, SLC25A4, SLC2A11, SLC38A2, SMAD7, SMARCC1, SMC1A, SOCS1, SOCS2, SOS1, SPCS3, SPTB, SQSTM1, STK11, STS, SUGP1, TAF1, TARS1, TBP, TGFB1, TIMP1, TIPIN, TLR4, TNP2, TNS1, TRAF1, TRAF3, TRIB3, UBA52, UQCRB, UTS2R, VPS28, VTN, YKT6, ZMAT2
